Paper: PMC5442765 (part 3 of 3)
Source: Rummagene, which extracts columns of genes from supplementary tables. Genes are given as human symbols even where the study used another organism, and not in the table's order.

Column: SCT3-6-0748-s002.xlsm-Up_in_W_B-Unnamed_7
Caption: Supporting Information  Click here for additional data file
Genes (931): ABCA1, ABCA3, ABCA9, ABCG1, ABHD1, ABHD15, ACE, ACKR3, ACSM3, ACSS3, ACTL10, ACVR2B, ADA2, ADAD2, ADAM22, ADAM23, ADAMTS1, ADAMTS5, ADAMTS9, ADGRL3, ADH7, ADHFE1, ADRB1, AGMO, AIFM3, ALDH1A3, ALDH1L2, ALDH2, ALDH3A1, ALDH3A2, ALDH3B1, ALDH8A1, ALOX5, ALOX5AP, AMIGO1, AMTN, AMZ1, ANGPT1, ANGPTL7, ANO2, ANXA6, AOC1, AOC3, APOBEC3H, APOD, APOL3, AQP11, AQP4, ARHGAP20, ARHGAP26, ARHGAP28, ARHGAP6, ARHGEF33, ARID3C, ARMH1, ARRDC3, ARSF, ARVCF, ASB12, ASIC4, ASPRV1, ASS1, ASXL3, ATF3, ATF7IP2, ATG9B, ATOH8, ATP1A2, ATP1A4, ATP6V0E2, ATP6V1G2, ATP8A1, ATP9A, AXIN2, AZGP1, B3GALT5, B3GALT6, B4GALNT2, BAALC, BAG1, BBLN, BCAS1, BCAS3, BCAS4, BCAT1, BCL11A, BCL2, BCL2A1, BCL2L11, BCL6, BCOR, BEND3, BEND7, BEX1, BEX2, BEX4, BEX5, BGN, BID, BMF, BMP2, BMP7, BNC2, BRINP1, BRSK1, BST2, BTC, BTN3A3, C10orf95, C11orf86, C11orf96, C14orf39, C16orf96, C19orf38, C1S, C2, C2orf15, C3, C3orf70, C3orf80, CA11, CABLES1, CACFD1, CACHD1, CACNA2D1, CADM1, CALML6, CALR, CAMK1D, CAMP, CANX, CASK, CASP5, CASQ1, CASTOR2, CATSPER3, CAVIN2, CBFA2T3, CBX6, CBX7, CCDC13, CCDC152, CCDC154, CCDC158, CCDC178, CCDC60, CCDC80, CCDC85A, CCNB3, CCNJL, CCPG1, CCSER1, CD14, CD200, CD74, CDH15, CDHR2, CEACAM19, CEACAM7, CEL, CELSR3, CFAP43, CFB, CGNL1, CGREF1, CHL1, CHRNA3, CHRNA7, CHRNB4, CHST1, CHST12, CHST2, CHST9, CIITA, CILP, CITED1, CITED2, CLCA4, CLCN1, CLCN7, CLEC11A, CLEC2B, CLGN, CLU, CMPK2, CMTM4, CNNM1, CNNM2, CNNM3, CNR1, CNTN3, CNTN4, CNTNAP2, COL11A2, COL14A1, COL21A1, COL4A4, COLGALT2, COLQ, COQ8A, CPE, CPLX1, CREB3L1, CREG1, CRELD1, CRELD2, CROT, CSF1, CSF3R, CTNNA3, CTSD, CTSF, CTSO, CTXN1, CXCL16, CXCR2, CYB561A3, CYFIP2, CYGB, CYP27A1, CYP2B6, CYP2U1, CYP39A1, CYP4B1, CYP4F3, CYP7B1, CYSTM1, DAB2, DACT1, DAGLA, DAPK1, DCHS2, DCLK1, DCT, DEPP1, DHRS3, DIPK1B, DLGAP3, DLL1, DMGDH, DNAAF8, DNAH12, DNAH7, DNAJA1, DNAJC12, DOC2B, DOCK8, DPYSL4, DRC1, DRICH1, DTX4, DUOXA2, DUSP10, DUSP8, DYNLRB2, EBF4, ECE2, EDA2R, EDAR, EDIL3, EDN1, EEPD1, EGFL6, EHD3, ELF3, ENGASE, ENPP2, ENPP4, ENTREP1, EPB41L1, EPB41L3, EPHA6, EPHX1, EPOP, ERAP1, ERICH2, ERICH5, ERN2, ERO1B, ESR1, ETV7, EYA4, F8, FAM110B, FAM117B, FAM131B, FAM13C, FAM149A, FAM171A1, FAM171B, FAM174B, FAM181B, FAM184A, FAM20A, FAM227A, FAM3C, FAM43A, FAM50B, FBLL1, FBXO32, FCGBP, FGD5, FGF13, FGF17, FGFR2, FGR, FITM1, FLNC, FLRT1, FMO2, FMOD, FNDC10, FOLR1, FOXD2, FOXD4, FOXF2, FOXO6, FOXQ1, FRAT1, FRAT2, FREM1, FRMD8, FTCDNL1, FTH1, FUT3, FUT6, FYB2, FZD10, GABARAPL1, GABRA3, GABRP, GABRQ, GADD45G, GARIN4, GAS1, GAS2L2, GATA6, GBP2, GCNT3, GDF15, GDPD1, GGT6, GGTA1, GHR, GJB1, GLIS2, GLIS3, GLS2, GNAZ, GNB3, GOLT1A, GPC4, GPD1L, GPNMB, GPR132, GPR143, GPR176, GPR179, GPR27, GPR35, GPR85, GPRC5B, GPRC5C, GPX2, GPX4, GRIN2A, GSTA1, GULP1, GYS2, H2AC25, HAAO, HAS2, HECW2, HEPH, HERC5, HGFAC, HID1, HLA-DMA, HLA-DMB, HLA-DOA, HLA-DRA, HLA-DRB1, HMGCS2, HMOX1, HNF1B, HNF4G, HOXA5, HS3ST3B1, HS3ST4, HS6ST1, HSD17B14, HSD17B2, HSD17B3, HSP90B1, HSPA1A, HSPA1B, HSPA6, HTR2B, HYAL4, HYOU1, ICA1, ID4, IDH1, IER5L, IFIT1, IFIT2, IFIT3, IFIT5, IFITM10, IGFBP4, IKZF2, IL12A, IL15, IL15RA, IL18R1, IL32, ILDR1, INPP5J, INSR, INSYN1, IP6K3, IQGAP2, IQUB, IRF1, ISG15, ISM1, ISOC2, ITLN2, KCND3, KCNG1, KCNIP4, KCNJ11, KCNJ2, KCNJ5, KCNJ9, KCNK15, KCNK3, KCNQ1, KCNT2, KCTD8, KEL, KIF7, KIT, KLHL24, KLK10, KLK13, KLK6, KLK7, KLK8, KLRF1, KMO, KRT13, KRT15, KRT4, KRT7, KRT86, KSR2, L3MBTL3, L3MBTL4, LAMA1, LAMA5, LAMB2, LAMP3, LBH, LCA5, LCN12, LCN2, LDLRAD1, LGALS4, LGALS7, LGALS7B, LGI3, LGSN, LHFPL4, LHX6, LIAT1, LIF, LMAN1L, LMO2, LONRF3, LOXL4, LRATD1, LRFN1, LRP3, LRRC39, LRRN1, LSMEM1, LTK, LY96, LZTS1, MAB21L1, MADCAM1, MAGEH1, MAGT1, MAN1C1, MANEAL, MAP1LC3A, MAP2, MAPK8IP2, MARVELD3, MAT1A, MB, MCF2L, MCOLN1, MCOLN3, MDK, MECOM, MEX3B, MGAT4A, MILR1, MIMS2, MIOX, MKX, MLC1, MLYCD, MME, MMP13, MMP15, MOV10L1, MPP2, MPPED2, MRAS, MSH4, MSTN, MSX2, MTMR8, MUC19, MUC20, MUC21, MUC4, MVB12B, MX1, MX2, MXD4, MYLIP, MYOZ1, N4BP2L1, NALF2, NANOS1, NAP1L2, NATD1, NBEA, NCAM2, NCCRP1, NDN, NDRG2, NDRG4, NEBL, NEFH, NEK5, NEO1, NEURL1, NEURL2, NEURL3, NEXMIF, NGRN, NIBAN1, NIPSNAP3B, NKAIN4, NKX1-2, NKX3-1, NMNAT2, NNMT, NOXA1, NPC1L1, NPIPB6, NPL, NPTX2, NPTXR, NPY1R, NR3C2, NR4A3, NR6A1, NRTN, NTF3, NTN1, NTN4, NTNG1, NUCB1, NUCB2, NUPR1, NWD1, OCA2, OLAH, OS9, OVGP1, OXER1, P4HTM, PAK5, PALM2AKAP2, PAMR1, PANX2, PAPPA, PAPPA2, PARD3B, PARM1, PARP12, PBX1, PCDH18, PCDH9, PCSK5, PDE1A, PDE9A, PDGFD, PDIA2, PDIA3, PDIA4, PDIA6, PDK4, PDLIM1, PDXP, PDZRN3, PEG3, PELI2, PGCKA1, PHEX, PHYHIPL, PIERCE1, PIK3IP1, PIK3R3, PIP5K1B, PKHD1L1, PKN1, PKNOX2, PLA2G10, PLAAT1, PLAAT3, PLAAT4, PLCL2, PLEKHB1, PLEKHD1, PLGLB2, PLPP1, PLPP2, PLPP3, PLSCR4, PLXDC2, PODXL2, POPDC1, POU2AF3, PPARGC1A, PPM1E, PPM1H, PPM1L, PPP1R3F, PPP1R9A, PPP2R2B, PRDM12, PRDM16, PREX1, PRICKLE1, PRKAG3, PROX1, PRR5, PRSS22, PRSS23, PRSS27, PRTG, PSAP, PSCA, PTCH1, PTPRD, PTPRJ, PTPRQ, PTPRU, PWWP3B, PXYLP1, PYCR1, PYGO1, QRICH2, RAB15, RAB26, RAB31, RAB39B, RAB3A, RAI2, RALGPS1, RARB, RASD1, RASGEF1B, RASGRF2, RASGRP3, RASSF10, RBCK1, RBM11, RBP1, RCN1, RCSD1, RDH10, RELB, RELL2, REN, REP15, REPS2, RETREG1, RGMA, RGS11, RGS16, RGS22, RGS9BP, RHOU, RHPN1, RIC3, RIPK4, RIPOR2, RNF150, RNF152, RNF207, ROBO2, RPP25, RPS6KA6, RRS1, RSAD2, RSPH1, RTP4, RUNX3, RYR1, S100P, SAMD12, SAP30L, SARM1, SATB1, SBK1, SBSPON, SCAMP5, SCN3B, SCN9A, SCPEP1, SCX, SDC2, SEC11C, SELENOM, SELENOP, SEMA5A, SEMA6D, SERF1A, SERPINF1, SERPING1, SGCG, SH3BGR, SHH, SHISA4, SIRT4, SIX4, SLAIN1, SLAMF7, SLC12A5, SLC15A2, SLC16A7, SLC1A2, SLC1A3, SLC22A3, SLC22A31, SLC24A3, SLC25A35, SLC27A2, SLC29A4, SLC2A10, SLC30A10, SLC30A2, SLC38A5, SLC40A1, SLC43A2, SLC44A4, SLC46A1, SLC46A3, SLC6A16, SLC7A2, SLCO1B3, SLIT3, SMIM22, SMKR1, SNCG, SNTB1, SNX31, SOCS3, SOX21, SOX4, SOX6, SPATA13, SPATA25, SQSTM1, SRD5A2, SRL, SRRM3, SSR4, ST3GAL1, ST3GAL6, STAB1, STOM, STOX2, STRA6, STRC, STS, SULT1E1, SUSD4, SV2B, SYNDIG1, SYNM, SYTL2, SYTL5, TAPBPL, TBC1D30, TBCEL, TBX15, TDRD6, TDRD9, TECTA, TEKT5, TENT5A, TFAP4, TFRC, TGFB2, THBS2, THEM6, THNSL2, THSD7A, THSD7B, TIMP3, TJP3, TLCD4, TLE2, TLN2, TLR2, TLR3, TM6SF1, TMC4, TMC6, TMEM132A, TMEM132B, TMEM140, TMEM150C, TMEM170B, TMEM179B, TMEM217, TMEM220, TMEM240, TMEM38A, TMEM47, TMEM52, TMIE, TMPRSS11A, TMPRSS2, TMTC4, TNFAIP2, TNFRSF10C, TNFSF10, TNIK, TNNC1, TNXB, TOX2, TP53I11, TP53INP1, TP53INP2, TP53TG3D, TRABD2B, TRAPPC6A, TREH, TRIM22, TRIM31, TRMT9B, TRPV6, TSHZ3, TSLP, TSPAN11, TSPAN12, TSPAN33, TSPAN7, TSPAN8, TSPOAP1, TTC17, TTC23L, TTC6, TUB, TWIST1, UCHL1, UGT1A1, UGT2B15, UGT2B17, UNC93B1, USP44, VAV1, VMO1, VPREB3, VSIG10, VSIG2, VTCN1, VWA2, VWCE, VXN, WARS1, WDR81, WDR86, WFDC2, WFIKKN1, WNK3, WNT4, WNT5B, WTIP, XG, YPEL2, ZBBX, ZBTB10, ZBTB20, ZDHHC15, ZFAND4, ZFHX2, ZFP14, ZGLP1, ZIC2, ZMAT1, ZMAT3, ZMYND15, ZNF169, ZNF208, ZNF239, ZNF253, ZNF32, ZNF33B, ZNF423, ZNF454, ZNF488, ZNF540, ZNF667, ZNF703, ZNF711, ZNF727, ZNF853, ZSCAN2, ZSWIM4, ZSWIM5

Column: SCT3-6-0748-s002.xlsm-Up_in_P_L-Unnamed_7
Caption: Supporting Information  Click here for additional data file
Genes (273): ABCB11, ACOT4, ADAM19, ADAM8, ADCY1, ADGRV1, ADIRF, ADRA2C, ADRB1, AIFM2, AMN1, ANO1, ANXA10, ANXA3, ARFGEF3, ARHGAP20, ARHGAP42, ARHGEF38, ARL14, ARNT2, ARRDC4, ASB2, ASPHD2, ATP2A3, ATPSCKMT, B3GALT5, B3GNT7, B4GALNT2, BCAS1, BHLHA15, BIK, BIRC3, BMP3, BMPR1B, BPIFB1, C2CD4A, C2CD4B, C3, CAPN13, CAPN5, CAVIN2, CCBE1, CCDC80, CCL2, CCL20, CCNA1, CCNJL, CCRL2, CD163L1, CEACAM1, CGNL1, CHAC1, CHAC2, CHN2, CLDN8, CLMB, COL12A1, COL14A1, CP, CRACD, CRACR2B, CSRNP1, CTXN1, CX3CL1, CXCL1, CXCL2, CXCL3, CXCL6, CXCL8, DACT1, DAGLA, DHRS9, DOCK11, DUSP5, DUSP8, E2F7, EDARADD, EFNB2, EN2, ERN2, EVX2, EYA4, FAM107B, FAM131B, FAM167A, FAXDC2, FBN2, FBP1, FER1L6, FEZ1, FIBCD1, FILIP1, FLI1, FN1, FNDC11, FOXA2, FOXD1, FRAS1, FUT1, FUT3, FZD9, GDA, GDF15, GJB4, GJC1, GLCE, GLRB, GOLT1A, GPR153, GPR160, GPRC5A, GREB1L, GREP1, HAS2, HBEGF, HCLS1, HECW2, HHEX, HLA-DRA, HMGCS2, HOXB9, HOXD8, HSPA13, HUS1B, IFI44L, IGFBP3, IL12RB2, IL13RA2, IL31RA, IL33R, INA, INHBB, IRAG2, IRF7, ISL1, KIAA0319, KIF1A, KIF21B, KLHDC7B, KRT18, KRT19, KRT80, KRT81, LAMA4, LCA5L, LRAT, LRRC31, LRRC8B, LTF, LURAP1L, MILR1, MISP, MKX, MMP25, MMP7, MMP9, MUC5AC, MYEOV, NEBL, NGEF, NGF, NID1, NID2, NKX3-1, NLRC4, OLFM4, ONECUT3, OSBP2, OSR1, PARD6A, PDE10A, PDP1, PER2, PIGR, PIP, PLAAT3, PLAC1, PLEKHA6, PLS1, PODXL, POPDC3, PPP1R15A, PPP1R9A, PRDM1, PRDM16, PRDM8, PREX1, PRKAR2B, PRR15, PRR16, PRSS1, PTAFR, PTGES, PTGS2, PTPRH, PXDN, RAB15, RBM24, RESF1, RGS11, RPS6KL1, S100P, SACK1A, SCGB3A1, SCUBE2, SDR16C5, SEMA3A, SEMA3D, SEMA3E, SEMA5A, SERPINB2, SHH, SHISA2, SHOC1, SIGIRR, SLAMF9, SLC12A6, SLC34A2, SLC38A4, SLC44A4, SLC6A11, SLC7A11, SLC9A2, SLCO1B3, SLIT2, SLITRK6, SMOX, SPDEF, SPNS2, SPRY4, SPSB4, SPTSSB, ST8SIA4, ST8SIA6, STAC, STC1, STC2, SUN3, SYN1, SYNGR3, SYNM, SYT17, TBX1, TCIM, TEX15, TFF1, TFRC, TGM2, THSD7A, TLCD4, TMC5, TMEM156, TMEM204, TMIE, TNC, TNFAIP6, TNFRSF19, TOX3, TP53INP2, TSPAN15, TXNIP, UNC13D, VEGFA, VNN1, VNN2, VSIG2, VSTM5, VTCN1, ZFP42, ZNF114, ZP4, ZRANB2, ZSCAN16

Column: SCT3-6-0748-s002.xlsm-Up_in_P_B-Unnamed_7
Caption: Supporting Information  Click here for additional data file
Genes (950): ABCA4, ABCA8, ABCA9, ABCB6, ABHD14A, ACKR3, ACP3, ACR, ACSM1, ACSM3, ACSS3, ADAM23, ADAMTS15, ADAMTS9, ADGRB1, ADHFE1, ADM, ADPRHL1, ADTRP, AEBP1, AHSP, AKR1B10, AKR1C3, ALDH3A1, ALDH8A1, ALOX12, ALOX12B, ALPK3, AMDHD1, AMOT, ANGPTL2, ANK2, ANKDD1A, ANKS1B, ANLN, ANO5, ANXA6, AOC1, AP3B2, APBB1, APCDD1, APLP1, APOBEC3B, APOL3, AQP10, AQP4, AR, ARHGAP30, ARHGAP33, ARHGDIB, ARHGEF25, ARMCX4, ASB12, ASF1B, ASGR1, ASPM, ASTL, ASXL3, ATOH8, ATP10B, ATP12A, ATP8B3, AURKB, AXIN2, AZGP1, BATF3, BBOX1, BCHE, BDKRB1, BDNF, BEX5, BGN, BICC1, BIRC5, BLM, BMP7, BMPER, BNC2, BNIPL, BOC, BRINP1, BRSK1, BST2, BTN3A3, BUB1, BUB1B, C10orf67, C16orf86, C20orf203, C2orf15, C3orf18, C8orf88, C9orf152, CA11, CA12, CA9, CACNA1C, CACNA2D3, CACNB4, CALB1, CALHM6, CALML3, CALML5, CAMP, CAPN14, CAPN6, CARD14, CARMIL3, CASS4, CATSPERE, CBR3, CCDC110, CCDC13, CCDC158, CCDC3, CCDC74A, CCL25, CCN6, CCNB1, CCNB2, CCNB3, CD101, CD14, CD164L2, CD200, CD247, CD248, CD302, CD4, CD79A, CD8A, CD93, CDC20, CDC25C, CDC45, CDCA3, CDCA5, CDCA7, CDH23, CDHR1, CDHR2, CDHR3, CDK1, CDT1, CEACAM7, CEL, CENPA, CENPF, CEP55, CFAP45, CFAP70, CFHR3, CFI, CGREF1, CHD5, CHI3L1, CHI3L2, CHN1, CHODL, CHRNE, CHST12, CHST8, CHST9, CIDEB, CILP, CIMAP3, CIMIP6, CIT, CKAP2L, CKMT1A, CKMT1B, CLCA1, CLCA2, CLCA4, CLDN17, CLEC4A, CLIC2, CLIC3, CLSTN2, CLVS2, CLXN, CNGA1, CNGB1, CNNM1, CNR1, CNTN1, CNTNAP1, CNTNAP2, CNTNAP4, COL11A2, COL23A1, COL25A1, COL2A1, COL5A1, COL6A1, COLEC11, COQ8A, CORIN, CPA4, CPNE7, CPO, CPT1C, CRLF1, CRNN, CRYAB, CSPG4, CTNNA3, CTSF, CTSV, CUX2, CXCL14, CXCR2, CXXC4, CYP11A1, CYP1A1, CYP24A1, CYP27A1, CYP2C18, CYP2C8, CYP2E1, CYP2J2, CYP4F12, CYP4F2, CYP4F3, CYP7B1, CYYR1, DACH2, DAPK2, DAPL1, DCDC2, DCHS1, DCST1, DCT, DDIAS, DDO, DDX25, DEFB1, DGKG, DIAPH3, DIPK1B, DIRAS1, DKK3, DLG4, DLGAP1, DLGAP3, DLGAP5, DLL1, DLX1, DLX2, DLX3, DLX5, DMBT1, DNAH17, DNAH2, DNAH6, DNAJB13, DOC2A, DOC2B, DRD4, DRICH1, DRP2, DSC1, DSCC1, DSG1, DSG4, DUSP19, DUSP2, DYNC1I1, E2F2, ECM1, ECT2L, EDIL3, EDN2, EFCAB8, EFHC2, EGFLAM, EGR3, ELL3, ELMO1, ELN, EME1, ENDOU, ENPP2, ENPP5, ENPP6, ENTHD1, EPB41L3, EPHB6, ERBB4, ESPL1, FABP3, FABP5, FABP6, FADS6, FAM111B, FAM13C, FAM153A, FAM184A, FAM186B, FAM216A, FAM3D, FAM78B, FANCD2, FAT2, FBLN2, FBLN7, FBXO32, FCER1G, FCN3, FCRLA, FGD3, FGD5, FGF18, FGF9, FGR, FKBP7, FLVCR2, FMOD, FOLR1, FOXC2, FOXM1, FOXN1, FOXO6, FREM1, FRMD4A, FRZB, FSCN3, FSTL4, GABRR1, GABRR2, GADD45G, GAL3ST2, GALNT13, GAMT, GAS1, GASK1A, GBGT1, GBP6, GCSAM, GDF5, GDPD2, GGT1, GGT6, GIMAP8, GINS2, GJC3, GLDN, GNAO1, GNAT1, GNG2, GNLY, GP6, GPBAR1, GPNMB, GPR156, GPR15LG, GPR173, GPR35, GPR68, GPR83, GPR85, GPT, GRIA3, GRIP2, GRM2, GSDMA, GSTM2, GSTM4, GYPC, H1-1, H1-5, H3C2, H3C8, HAAO, HACD4, HAPLN2, HAPLN3, HAVCR2, HCK, HEPH, HES7, HESX1, HGFAC, HJURP, HLA-DOA, HLA-DOB, HLA-DPA1, HLA-DPB1, HMGN5, HMMR, HNRNPA1, HNRNPA1L3, HOPX, HOXB4, HOXC13, HPCA, HPDL, HPN, HR, HRCT1, HRH4, HROB, HS3ST3A1, HS3ST3B1, HS3ST4, HS3ST6, HSD11B2, HSD17B14, HSPB1, HSPB8, HVCN1, ID2, ID3, IFITM2, IGFBP2, IGFBP5, IGFL1, IGFL2, IGFL3, IGSF1, IGSF22, IGSF23, IGSF9B, IKBIP, IL17RE, IL23R, IL36R, IL40, IL7, INSYN1, INSYN2B, IQCF1, IQCJ, IQGAP3, IRX4, ITGA10, ITGA7, ITGA9, ITGAX, ITIH5, ITLN2, JAM3, KATNAL2, KCNC2, KCND3, KCNE5, KCNJ1, KCNJ15, KCNJ2, KCNK3, KCNK7, KCNN2, KCNT2, KEL, KIF18B, KIF20A, KIF26A, KIF2C, KIF4A, KIT, KLHL31, KLK12, KLK13, KLRF1, KNL1, KREMEN2, KRT1, KRT13, KRT14, KRT16, KRT24, KRT32, KRT4, KRT5, KRT6C, KRT74, KRT75, KRT78, KRTDAP, KSR2, LAMA2, LCE3E, LDHD, LEMD1, LEPR, LFNG, LGALS9B, LGALS9C, LGR6, LGSN, LMF1, LMO2, LNP1, LPA, LPAR6, LRFN1, LRIT3, LRMDA, LRRC34, LRRC37A3, LRRK2, LSP1, LVRN, LYLDT1, LYPD3, LZTS1, MAB21L4, MAD2L1, MAGEH1, MAMDC2, MAP2K6, MAPK4, MATN4, MCAM, MCF2, MEGF10, MGAM, MINAR1, MLC1, MMRN1, MND1, MNS1, MOB3B, MPV17L, MPZ, MRC2, MRGPRF, MT1X, MT2A, MTFR2, MTTP, MTUS2, MUC15, MUC21, MXRA8, MYBL2, MYH11, MYH14, MYO1A, MYO1F, MYOM3, NAP1L2, NCAPG, NCAPH, NCCRP1, NCKAP1L, NDN, NDRG2, NEB, NEFH, NEFL, NEFM, NEK2, NEU4, NFAM1, NFASC, NINJ2, NKD1, NKPD1, NLGN1, NNMT, NOS2, NOTCH4, NOX4, NOX5, NPC1L1, NPNT, NPY1R, NRG2, NSG2, NTN1, NTS, NUDT10, NUF2, NUP210L, NXF3, OAS1, OCA2, OGDHL, OLFM2, OLFML2A, OR7D2, ORC1, OSBPL7, OVGP1, OVOL1, P2RX6, P2RX7, P2RY14, P2RY6, PABPC5, PAIP2B, PAK5, PALD1, PALMD, PAPPA2, PARPBP, PATL2, PBX1, PCBP3, PCDHB15, PCLAF, PCSK1, PCYT1B, PDE11A, PDE6B, PDE6G, PDGFD, PDGFRB, PDK4, PDPN, PDZK1, PDZRN3, PEBP4, PEG3, PGBD5, PGLYRP3, PGLYRP4, PHYHD1, PHYHIP, PHYHIPL, PI3, PIF1, PIMREG, PINLYP, PKMYT1, PLA2G10, PLA2G3, PLA2G4E, PLA2G4F, PLB1, PLBD1, PLCD4, PLCL1, PLD5, PLEKHD1, PLEKHG4B, PLK1, PLTP, PLXDC2, PLXNA4, PLXNC1, POLR2F, POU2AF1, POU3F1, PPARGC1A, PPP2R2B, PPP2R2C, PRICKLE2, PRIMA1, PRODH, PROS1, PSG4, PSG5, PSTPIP1, PTCHD4, PTGDR2, PTGS1, PTPN22, PTTG1, PWWP3B, QPRT, RAB30, RAB3A, RAB40A, RAB44, RAB7B, RAB9B, RAD51AP1, RAD54L, RAET1L, RAMP1, RAPGEF4, RASD2, RASL10B, RBBP8NL, RBM44, RCN3, RDH16, RDM1, RECQL4, REEP2, RENBP, RFTN2, RGS14, RHCG, RHOU, RIC3, RIMBP3, RIMS4, RND2, RNF150, RNF183, ROBO2, RORB, RORC, ROS1, RPTN, RRH, RRM2, RSAD2, RSPH10B, RTN4RL1, RTN4RL2, RUMY2, RUMY3, RUNDC3A, RUNX3, S100A12, S100A7, S100A8, S100A9, S1PR5, SACK1C, SALL1, SALL2, SAPCD2, SARDH, SAXO1, SAXO2, SAXO4, SBSN, SBSPON, SCARA3, SCARF2, SCN11A, SCN2A, SCN2B, SCN4B, SCN8A, SDR9C7, SELENOP, SELPLG, SEMA3G, SEMA4A, SEMA4G, SEMA5B, SEMA6B, SERPINB12, SERPINC1, SERPINE1, SERPINI2, SGK1, SGO1, SH2D4B, SH3GL3, SHC2, SHC3, SHCBP1, SLAMF7, SLC17A9, SLC22A17, SLC24A3, SLC26A7, SLC26A9, SLC27A6, SLC2A12, SLC2A5, SLC34A1, SLC35F4, SLC39A2, SLC44A5, SLC45A1, SLC46A1, SLC6A15, SLC7A4, SLC7A8, SLC7A9, SLC9A3, SLC9A9, SLFN11, SLFN13, SLFNL1, SMAD6, SMARCD3, SNCAIP, SNCG, SNX31, SPAG5, SPAG8, SPARC, SPC24, SPINK5, SPINK6, SPINK7, SPMAP1, SPMIP5, SPMIP8, SPOCK1, SPTLC3, SPX, SRD5A2, SRGN, SRL, SRPX, ST8SIA5, STAR, STARD8, STING1, STK32B, STMN1, STMN3, STOX2, STPG2, STRC, SULF1, SULT1A1, SUSD4, SV2A, SYCE1L, SYCE2, SYCE3, SYCP2L, SYNDIG1, SYNDIG1L, SYNGAP1, SYNGR1, SYNPO2, SYT11, SYT13, TAF4B, TAF7L, TAGLN3, TBC1D10C, TBX15, TBXAS1, TCEA3, TCEAL7, TCF4, TCHH, TCN1, TCN2, TEDC2, TENM2, TENT5B, TET1, TEX29, TF, TFAP4, TGFBI, TGM1, TGM3, TGM5, THBS1, THBS4, THNSL2, THSD7B, TK1, TLL1, TM4SF1, TMEM121, TMEM170B, TMEM178B, TMEM198, TMEM220, TMEM25, TMEM266, TMEM63C, TMEM74, TMPRSS11A, TMPRSS11B, TMT1A, TMTC1, TNFSF13B, TNNI1, TNS1, TOP2A, TP53AIP1, TP53TG3D, TP73, TPM2, TRAM1L1, TREH, TREM1, TRIM31, TRIM9, TRIP13, TRO, TRPC6, TRPV6, TSPAN11, TSPAN33, TSPAN8, TTC28, TTK, TTYH2, TUB, TUBB3, UAP1L1, UBA7, UBE2C, UBE2QL1, UGT1A7, UGT2B7, UNC79, UPK1A, UPK1B, UPP2, USP50, USP51, VAMP5, VAV1, VCAN, VCX3B, VEGFD, VEPH1, VHLL, VIPR1, VPREB3, VSIG10L, VSIG8, VSNL1, VWA3A, VWA7, VWF, VXN, WDR17, WDR49, WFDC12, WFDC5, WFIKKN1, WIPF1, WIPF3, WSCD2, XG, XKRX, YPEL2, YPEL4, ZBBX, ZBTB16, ZBTB7C, ZC3H12B, ZDHHC11, ZDHHC11B, ZMAT1, ZNF157, ZNF365, ZNF367, ZNF385B, ZNF385C, ZNF439, ZNF660, ZNF667, ZNF727, ZNF763, ZNF792, ZNF843, ZNF844, ZNF853, ZSWIM5
